Paper: PMC13154276
Gene lists read by software from the paper's tables and supplementary files (Rummagene). Names were converted to human gene symbols, whatever the organism studied; row order is not kept.

Column: mmc1.pdf-6-Unnamed_0; mmc3.pdf-16-Unnamed_0
Genes (9): CD14 CD19 CD27 CD38 CD5 CD8A FCMR MSR1 SPN
